Paper: PMC10692672 (part 1 of 2)
Source: Rummagene, which extracts columns of genes from supplementary tables. Genes are given as human symbols even where the study used another organism, and not in the table's order.

Column: main.nxml--Target
Caption: discover critical genes which may mediate communication between immune cells in response to WNV (**Table 3**)  Top ligand-target pairs in cell-cell communicationHMGB2IL1βIL15TNFIFNγIL18OSM
Genes (11): AHR, CCL7, CD83, CSF1R, GADD45B, GZMA, IL1R1, IRF8, JUNB, NFKB1, OSM

Column: main.nxml--Ligand
Caption: discover critical genes which may mediate communication between immune cells in response to WNV (**Table 3**)  Top ligand-target pairs in cell-cell communicationHMGB2IL1βIL15TNFIFNγIL18OSM
Genes (5): HMGB2, IL15, IL18, OSM, TNF

Column: mmc6.xlsx-Table_S5-Table_S5_Analysis_of_Variance_ANOVA_of_MOFA_factors
Caption: point and disease severity explain additional variation in the MOFA factor scores across participants (**Table S5**)  Table S5. Analysis of Variance for MOFA factors, related to Figure 6
Genes (5): ATP5PF, F2, F3, F5, F7

Column: mmc7.xlsx-Table_S6-Unnamed_1
Caption: cell type functional marker combinations from CyTOF, 10 proteins, 15 metabolites, and 1,464 genes (**Table S6**)  Table S6. Signature features of MOFA factor 1, related to Figure 6
Genes (1219): ABCC10, ABCC2, ABCF3, ABHD18, ABI2, ABRAXAS1, ACADSB, ACOT13, ACSF2, ACSL4, ACSL6, ACTL6A, ADAM28, ADAM8, ADAMDEC1, ADAMTSL5, ADD1, ADGRG3, ADGRG5, ADGRL1, ADH7, ADM, ADORA1, ADRM1, AFG1L, AGA, AGGF1, AGK, AGMAT, AGO3, AGPAT1, AHCTF1, AHCYL2, AIFM1, AIRE, AJM1, AKAP3, AKIP1, ALDH18A1, ALDH8A1, ALG13, ALG6, ALOX5AP, ALS2, AMIGO2, AMMECR1, AMPD2, ANAPC5, ANGPTL4, ANKDD1B, ANKEF1, ANKFY1, ANKIB1, ANKRD23, ANKRD6, ANKRD9, ANO6, ANO8, ANXA6, AP1AR, AP1S1, APOA4, APOBEC3F, APOL1, APOLD1, APRT, ARAP1, AREL1, ARFGEF2, ARFIP1, ARFRP1, ARGLU1, ARHGAP20, ARHGAP30, ARHGAP33, ARHGEF18, ARHGEF25, ARID1A, ARID4A, ARK2C, ARL6, ARMC10, ARMCX2, ARPC5, ASH2L, ASPRV1, ATF5, ATF6, ATF7, ATL2, ATL3, ATMIN, ATOSB, ATP10A, ATP13A2, ATP1B3, ATP2A2, ATP2B1, ATP5PF, ATP6V1E2, ATXN10, ATXN2, B3GALT4, B3GNT5, BAG2, BBS10, BCAR3, BCAS3, BCAT1, BCL10, BCL2L2-PABPN1, BCL7C, BCS1L, BFAR, BHLHE40, BICD1, BICRAL, BID, BLNK, BLOC1S2, BMPR2, BPHL, BRCC3, BRI3, BRME1, BRSK1, BST2, BTAF1, BTG2, BTN3A1, C10orf88, C12orf76, C14orf93, C15orf40, C15orf61, C19orf44, C1QBP, C1QTNF5, C1orf116, C1orf174, C20orf96, C2CD2L, C8orf58, CA11, CACNA2D3, CAGE1, CALCOCO1, CAMK1D, CAMK2A, CAMK4, CAPN1, CAPN14, CARD11, CASP6, CASZ1, CATSPER2, CBX1, CCDC102A, CCDC102B, CCDC14, CCDC141, CCDC171, CCDC28A, CCDC28B, CCDC30, CCDC51, CCDC88C, CCDC91, CCDC93, CCL2, CCL20, CCL26, CCM2, CCND3, CCS, CD1C, CD1E, CD244, CD300LB, CD55, CD58, CDADC1, CDC23, CDC42SE1, CDC45, CDK16, CDKN1B, CEMIP2, CENPN, CEP126, CEP135, CEP41, CEP44, CEP70, CFAP418, CHD3, CHEK1, CHIC1, CHM, CHMP1A, CHMP4B, CHRNA2, CHST14, CHST15, CHST7, CIAO2A, CIB1, CIZ1, CLDN15, CLEC2D, CLK2, CLMB, CLN8, CMC1, CMC2, CMIP, CNIH4, CNOT7, CNP, CNTNAP2, COA4, COL4A5, COL6A3, COMMD3, COMMD4, COMMD8, COQ9, COX18, CPAMD8, CPAP, CPLANE2, CPNE9, CPSF2, CRABP2, CRAMP1, CRIM1, CRLS1, CRTC2, CRY2, CSNK1G1, CSNK1G2, CSTF3, CTBP1, CTNS, CX3CR1, CXCL8, CXCR2, CYB5R2, CYP2E1, CYRIA, CYTIP, CZIB, DALRD3, DAW1, DBN1, DBNDD1, DBNL, DCAF10, DCAF4, DCBLD2, DCHS1, DCK, DCP1B, DCUN1D3, DCX, DDR1, DEDD, DEDD2, DENND1C, DERL1, DERL2, DEXI, DFFB, DGKG, DGUOK, DHCR24, DHRS1, DHRS9, DHX29, DHX58, DIXDC1, DNAH6, DNAJB11, DNAJC10, DNAJC16, DNAJC7, DNMT3A, DORIP1, DOT1L, DPF3, DPM3, DPP4, DPY30, DRC2, DSE, DTL, DTX3L, DYNLT2B, EAF2, EBAG9, ECT2, EDC3, EEF2K, EFHC2, EHBP1, EHD1, EIF1B, EIF2AK1, EIF2B1, EIF2B3, EIF3J, EIPR1, ELAC1, ELL2, ELOF1, EMC1, EMD, EMILIN2, EMP2, ENAH, ENDOD1, ENG, ENOPH1, ENPP5, EPHA5, EPHX2, EPHX3, EPM2A, EPS8L2, ERBB2, ERMN, ESS2, ESYT2, ETS1, EXD2, EXPH5, F3, F5, F8, FAAH2, FAHD2A, FAHD2B, FAM117A, FAM120B, FAM171A1, FAM185A, FAM20B, FAM217B, FAM219A, FANCG, FARS2, FASTK, FBLN5, FBRS, FBXO11, FBXO15, FBXO22, FBXO46, FBXO48, FCAR, FCHSD2, FCRLB, FCSK, FEM1C, FGD3, FIG4, FKBP3, FKBP4, FLI1, FMC1-LUC7L2, FMO4, FN1, FNDC3B, FOCAD, FOXP3, FPGS, FRMD3, FRMD8, FRY, FSD1L, FTO, FXN, FYB1, FYCO1, FYTTD1, G3BP1, GABARAPL2, GALNT7, GAMT, GAREM2, GAS2L3, GATC, GBA2, GCHFR, GCSAM, GDF11, GDF15, GFUS, GGT7, GID4, GIMAP8, GIN1, GK, GLI4, GLS2, GLT8D1, GMPS, GNB1L, GNG10, GNPDA1, GOT2, GP5, GPAA1, GPAM, GPD1L, GPR150, GPR84, GPX3, GRK6, GRM2, GSK3B, GSS, GSTM4, GTF2F2, GTPBP10, GTPBP4, GXYLT1, H2AC21, H2AC8, H2BC11, H2BC13, H2BC5, HAGHL, HARS2, HCLS1, HDAC10, HDAC9, HDDC3, HDHD2, HDHD5, HEATR5B, HELB, HELZ, HEMGN, HERC2, HGF, HIBCH, HIRIP3, HLX, HMGN4, HMGXB4, HMOX1, HOMER1, HP1BP3, HPF1, HSD17B8, HSF1, HSF2BP, HSPB1, HTATSF1, HYKK, HYOU1, IBTK, ICOSLG, IDE, IFT80, IGF2R, IGSF8, IKBKG, IL11RA, IL2RA, IL32, INCENP, INHBA, INPP5E, INTS13, INTS8, INTS9, INVS, IPCEF1, IPO11, IPPK, IQGAP1, IRAK2, IRF4, IRGQ, ISM1, ITGAX, ITGB1BP1, ITGB7, JAK3, JMJD7-PLA2G4B, JMJD8, JOSD1, KANSL1L, KARS1, KAT6A, KBTBD3, KBTBD8, KCNA2, KCNN1, KCNQ5, KCTD1, KCTD13, KCTD3, KIAA0040, KIAA0753, KICS2, KIF1C, KIF21A, KIF3C, KIFAP3, KIFBP, KIFC1, KLHL26, KLHL36, KLLN, KMT2E, KPTN, KRTCAP3, KYNU, L3MBTL2, LAMTOR2, LAPTM5, LARS1, LARS2, LAS1L, LATS1, LCN10, LDAF1, LDLRAP1, LGALS3, LGALS8, LILRB4, LIMA1, LNPEP, LNPK, LPAR5, LRIF1, LRP10, LRP6, LRRC14, LRRC20, LRRC38, LRRC63, LRRC69, LRRC8D, LSM5, LSS, LY6K, LYN, LYRM9, LZIC, LZTS3, MACF1, MACROH2A1, MACROH2A2, MADD, MAEA, MAFF, MAL, MAN2A1, MAP1LC3B, MAP2K5, MAP3K7, MAP3K8, MAP6D1, MAPK7, MARCKS, MAST4, MBD5, MBNL1, MBTPS2, MCCC2, MCEE, MCU, MEA1, MEAF6, MECP2, MED8, MELK, METRN, METRNL, METTL25B, METTL8, MFN2, MGAT1, MGST3, MIB2, MICAL1, MIER2, MIF4GD, MINDY1, MLC1, MLLT6, MMP19, MMP24OS, MMS19, MOAP1, MOB1B, MOGS, MORC4, MPP1, MPP7, MRPL10, MRPL4, MRPS21, MRPS27, MRPS30, MRPS9, MSH2, MSL3, MSR1, MSRB1, MTAP, MTERF2, MTHFD1, MTHFD1L, MTIF2, MTMR4, MTRF1, MTX3, MX2, MYCBP2, MYH9, MYO18A, MYO1D, NAA50, NAB2, NAIF1, NBEAL1, NBL1, NCALD, NCAM1, NCAPG, NCAPH, NCKIPSD, NDRG2, NDUFAF1, NDUFAF3, NDUFAF7, NECTIN4, NEK11, NEK9, NEO1, NFATC2, NFKBIB, NFYB, NHLH1, NHP2, NHS, NIPAL3, NIPAL4, NIPSNAP1, NIT1, NLRP3, NMRK1, NMT1, NOD1, NOLC1, NPAT, NPEPPS, NPHP1, NR1H2, NRBP1, NRDC, NSMCE4A, NT5DC3, NT5E, NUBP1, NUBPL, NUDT18, NUDT19, NUDT5, NUDT7, NUP43, NUTF2, NXT2, OASL, OGFOD1, OPTN, ORC2, OSTF1, OTOA, OXA1L, P2RY14, PAFAH1B2, PAICS, PAK2, PALM2AKAP2, PALS1, PAPSS2, PARD6A, PARD6G, PARN, PARP3, PATL1, PBRM1, PBX2, PCMTD2, PDAP1, PDE4B, PDIA5, PDK1, PDK3, PDXDC1, PDXK, PDZD4, PELI3, PER1, PER3, PEX11B, PEX5, PFDN1, PGAP4, PGBD2, PGBD4, PHACTR1, PHF2, PHF6, PHLPP1, PHOSPHO2, PHRF1, PID1, PIEZO1, PIGA, PIGP, PIP5K1A, PIP5K1C, PLCL1, PLEKHB1, PLEKHB2, PLEKHG3, PLEKHM2, PLIN2, PLIN4, PLPBP, PLPP5, PLVAP, PLXDC1, PMS1, PMS2, PNPLA4, PNPLA7, POC1B, POFUT2, POFUT3, POLD4, POLE, POLH, POLR2H, POLR2I, POMK, POMP, POMT2, POU2AF1, PPAT, PPIE, PPOX, PPP1CA, PPP1R12B, PPP1R3E, PPP2R3C, PPP3CA, PRAF2, PRAG1, PRIMPOL, PRKAA1, PRKAG2, PRKCB, PRKCZ, PRKG2, PRNP, PROS1, PRPF40B, PRR4, PRX, PSIP1, PSKH1, PSMA3, PSMA7, PSMD11, PSME4, PTBP1, PTGDR, PTGR2, PTP4A3, PTPA, PTPN4, PTPRB, PTPRCAP, PTRH1, PYGO2, PYURF, PZP, QTMAN, R3HDM1, R3HDM2, RAB27A, RAB28, RAB40B, RABGEF1, RABGGTB, RAD51D, RAD52, RAD9A, RALGDS, RANGAP1, RAPGEF1, RAPGEF6, RAPH1, RASAL3, RASGRF2, RB1CC1, RBM12B, RBM14, RBM28, RBM45, RBM6, RBPJ, RCAN1, REEP2, REL, RELA, RELL1, RFC4, RFX2, RFXAP, RGMB, RGS16, RHOBTB2, RIBC1, RIDA, RILPL1, RIN1, RIOK3, RIOX2, RNASEH2A, RNF123, RNF168, RNF181, RNF26, RNLS, RNMT, ROPN1L, RPGRIP1L, RPH3AL, RPS15A, RPS6KA4, RPUSD2, RRBP1, RSKR, RTN1, RUNDC1, RUVBL1, RXYLT1, S1PR2, SACK1H, SAMD10, SAP30L, SAR1B, SCAMP1, SCARF1, SCGB3A1, SCML1, SDC2, SDC4, SDHAF3, SDR42E2, SEC31A, SEC62, SELENOH, SEMA3G, SEMA4B, SEMA6C, SENP6, SENP7, SERGEF, SERINC1, SERINC5, SETD4, SFTPB, SH3BGR, SH3BP5L, SH3RF3, SH3YL1, SHISA5, SHMT1, SIGIRR, SIGLEC15, SIGLEC7, SIKE1, SIPA1L3, SIRPB2, SKIL, SKP2, SLC12A2, SLC12A3, SLC15A4, SLC16A7, SLC18B1, SLC24A1, SLC25A11, SLC25A3, SLC25A30, SLC25A35, SLC25A37, SLC25A45, SLC26A2, SLC2A11, SLC2A4RG, SLC35B1, SLC35B3, SLC35E2B, SLC38A5, SLC39A13, SLC39A3, SLC46A1, SLC49A4, SLC4A10, SLC4A1AP, SLC66A2, SLC7A11, SLC7A6, SLC9A8, SLC9A9, SLCO4C1, SLU7, SMAD5, SMAD7, SMARCC2, SMC5, SMIM19, SMIM20, SMPD3, SNRPA, SNRPN, SNW1, SNX17, SNX2, SNX6, SON, SP140, SPACA9, SPATA24, SPATA7, SPHK1, SPOUT1, SPRED2, SPRY2, SPTAN1, SRA1, SREBF1, SRPRA, SSBP2, SSH1, ST3GAL5, ST6GALNAC4, ST7L, STARD3, STARD4, STAT3, STEAP4, STIMATE-MUSTN1, STK38, STMP1, STON1, STRAP, STX12, STX2, STX5, SUGT1, SUMF2, SUPT20H, SUPV3L1, SWI5, SYCE1L, SYDE2, SYNE2, SYNGR3, SYTL1, TAF12, TAF1A, TAF3, TAF8, TAFA1, TAFA2, TAMM41, TANGO2, TAOK2, TAS2R14, TAS2R20, TBC1D10A, TBC1D15, TBC1D23, TBC1D32, TBC1D5, TBC1D8, TBCE, TCEA3, TCEAL1, TCF3, TCHP, TCTN2, TECPR2, TECTA, TEFM, TENM1, TENT4A, TESMIN, TFAM, TGM2, THAP6, THEM4, THEMIS2, THNSL1, THOP1, THUMPD1, THYN1, TIMELESS, TIMM23, TIMP4, TJP3, TKFC, TKTL1, TLR5, TLR7, TMCO4, TMEM102, TMEM126B, TMEM128, TMEM131L, TMEM150A, TMEM181, TMEM187, TMEM232, TMEM255B, TMEM256, TMEM260, TMEM38B, TMEM51, TMEM70, TMEM87B, TMIE, TMIGD2, TNFRSF10D, TNFSF12, TNFSF14, TNPO3, TONSL, TOPORS, TOX2, TP53, TPGS2, TPH1, TPMT, TPST2, TPX2, TRAF2, TRAM2, TRANK1, TRIM16, TRIM17, TRIM41, TRIM47, TRIM65, TRMT10B, TRMT2A, TRPC4AP, TRPV2, TSC2, TSC22D1, TSPAN18, TSPAN2, TSPYL1, TSPYL5, TSR3, TTC16, TTC17, TTC19, TTC23, TTC39B, TTC39C, TTC9, TTLL1, TTLL5, TUBGCP2, TULP4, TUT1, TUT7, TXK, UBE2A, UBE2I, UBE3A, UBE3C, UBFD1, UBOX5, UBXN1, UCP3, UGT2B17, ULK2, UNC13D, UPP1, UQCC1, URB2, USO1, USP39, USP47, USP48, USP5, USP54, UVRAG, VAPA, VAV1, VAV2, VDAC2, VEZT, VILL, VPS13A, VPS26B, VPS37D, VPS45, VPS50, VSIG1, VWA5A, WASF1, WBP11, WDFY1, WDR36, WDR4, WDR46, WDR55, WDR7, WDR76, WIPF2, WNT6, WWP1, XKRX, XPO1, XRCC5, YAF2, YARS1, YPEL1, YPEL4, ZBED6, ZBTB38, ZBTB40, ZBTB43, ZC3H12B, ZC3H4, ZCCHC4, ZCWPW2, ZDHHC16, ZDHHC24, ZFAND5, ZFP14, ZFP28, ZFP36L1, ZFP91, ZFYVE16, ZKSCAN1, ZMAT1, ZMAT3, ZMYM3, ZMYND19, ZMYND8, ZNF157, ZNF18, ZNF197, ZNF212, ZNF22, ZNF222, ZNF253, ZNF263, ZNF287, ZNF292, ZNF302, ZNF337, ZNF33A, ZNF347, ZNF398, ZNF441, ZNF443, ZNF48, ZNF480, ZNF491, ZNF517, ZNF518B, ZNF525, ZNF527, ZNF543, ZNF558, ZNF582, ZNF583, ZNF587B, ZNF599, ZNF624, ZNF638, ZNF654, ZNF66, ZNF665, ZNF69, ZNF692, ZNF70, ZNF708, ZNF737, ZNF76, ZNF780B, ZNF782, ZNF790, ZNF805, ZNF808, ZNF821, ZNF839, ZNF860, ZNF862, ZRANB1, ZSCAN5A, ZZZ3

Column: mmc7.xlsx-Table_S6-Unnamed_7
Caption: cell type functional marker combinations from CyTOF, 10 proteins, 15 metabolites, and 1,464 genes (**Table S6**)  Table S6. Signature features of MOFA factor 1, related to Figure 6
Genes (147): ABI2, ACADSB, ADD1, AGO3, AGPAT1, AHCYL2, ALDH18A1, ANKIB1, ANKRD23, ANXA6, AP1S1, APOA4, APOL1, ASH2L, ATL3, BCS1L, BICRAL, BPHL, BRCC3, C10orf88, CASP6, CCDC102B, CEP63, CHIC1, CHM, CSNK1G1, CSTF3, DCAF10, DFFB, DOT1L, DPP4, DRC2, EIPR1, ELL2, ENDOD1, EPHX2, FAHD2A, FAM217B, FCN3, FGD3, FMO4, FOCAD, G3BP1, GDF11, GSK3B, HDHD2, HEATR5B, HIRIP3, HP, HSD17B8, IFT80, IGF2, INTS8, IPCEF1, JAK3, KIAA0040, L3MBTL2, LARS1, LDLRAP1, LNPEP, LRP10, LRRC14, LRRC20, LYRM9, METRNL, METTL8, MLLT6, MSH2, MTAP, MTHFD1, MTMR4, NEK9, NIPAL3, NIPSNAP1, NRDC, ORM1, PARN, PCMTD2, PHF6, PLEKHB1, PLIN2, PMS1, PON3, PPOX, PROS1, PSIP1, RASGRF2, RBM12B, RBM28, RBPJ, RIOX2, RPGRIP1L, RXYLT1, SDC2, SDC4, SEPTIN6, SERGEF, SERPING1, SKIL, SLC16A7, SLC25A37, SLC26A2, SLC35B3, SPOUT1, SRA1, STK38, SUPT20H, SYTL1, TCHP, THEM4, TIMELESS, TJP3, TMEM260, TMEM87B, TP53, TPGS2, TRIM65, TRMT10B, TRPV2, TSC22D1, TSPAN18, TTC39B, TTLL1, UPP1, USO1, USP5, VILL, VPS45, WDR7, XPO1, YPEL4, ZBTB43, ZC3H4, ZDHHC16, ZKSCAN1, ZMAT3, ZMYM3, ZNF302, ZNF347, ZNF441, ZNF599, ZNF638, ZNF665, ZNF692, ZNF780B, ZNF862, ZZZ3

Column: mmc7.xlsx-Table_S6-Unnamed_12
Caption: cell type functional marker combinations from CyTOF, 10 proteins, 15 metabolites, and 1,464 genes (**Table S6**)  Table S6. Signature features of MOFA factor 1, related to Figure 6
Genes (1219): ABCC10, ABCC2, ABCF3, ABHD18, ABI2, ABRAXAS1, ACADSB, ACOT13, ACSF2, ACSL4, ACSL6, ACTL6A, ADAM28, ADAM8, ADAMDEC1, ADAMTSL5, ADD1, ADGRG3, ADGRG5, ADGRL1, ADH7, ADM, ADORA1, ADRM1, AFG1L, AGA, AGGF1, AGK, AGMAT, AGO3, AGPAT1, AHCTF1, AHCYL2, AIFM1, AIRE, AJM1, AKAP3, AKIP1, ALDH18A1, ALDH8A1, ALG13, ALG6, ALOX5AP, ALS2, AMIGO2, AMMECR1, AMPD2, ANAPC5, ANGPTL4, ANKDD1B, ANKEF1, ANKFY1, ANKIB1, ANKRD23, ANKRD6, ANKRD9, ANO6, ANO8, ANXA6, AP1AR, AP1S1, APOBEC3F, APOL1, APOLD1, APRT, ARAP1, AREL1, ARFGEF2, ARFIP1, ARFRP1, ARGLU1, ARHGAP20, ARHGAP30, ARHGAP33, ARHGEF18, ARHGEF25, ARID1A, ARID4A, ARK2C, ARL6, ARMC10, ARMCX2, ARPC5, ASH2L, ASPRV1, ATF5, ATF6, ATF7, ATL2, ATL3, ATMIN, ATOSB, ATP10A, ATP13A2, ATP1B3, ATP2A2, ATP2B1, ATP5PF, ATP6V1E2, ATXN10, ATXN2, B3GALT4, B3GNT5, BAG2, BBS10, BCAR3, BCAS3, BCAT1, BCL10, BCL2L2-PABPN1, BCL7C, BCS1L, BFAR, BHLHE40, BICD1, BICRAL, BID, BLNK, BLOC1S2, BMPR2, BPHL, BRCC3, BRI3, BRME1, BRSK1, BST2, BTAF1, BTG2, BTN3A1, C10orf88, C12orf76, C14orf93, C15orf40, C15orf61, C19orf44, C1QBP, C1QTNF5, C1orf116, C1orf174, C20orf96, C2CD2L, C8orf58, CA11, CACNA2D3, CAGE1, CALCOCO1, CAMK1D, CAMK2A, CAMK4, CAPN1, CAPN14, CARD11, CASP6, CASZ1, CATSPER2, CBX1, CCDC102A, CCDC102B, CCDC14, CCDC141, CCDC171, CCDC28A, CCDC28B, CCDC30, CCDC51, CCDC88C, CCDC91, CCDC93, CCL2, CCL20, CCL26, CCM2, CCND3, CCS, CD1C, CD1E, CD244, CD300LB, CD55, CD58, CDADC1, CDC23, CDC42SE1, CDC45, CDK16, CDKN1B, CEMIP2, CENPN, CEP126, CEP135, CEP41, CEP44, CEP70, CFAP418, CHD3, CHEK1, CHIC1, CHM, CHMP1A, CHMP4B, CHRNA2, CHST14, CHST15, CHST7, CIAO2A, CIB1, CIZ1, CLDN15, CLEC2D, CLK2, CLMB, CLN8, CMC1, CMC2, CMIP, CNIH4, CNOT7, CNP, CNTNAP2, COA4, COL4A5, COL6A3, COMMD3, COMMD4, COMMD8, COQ9, COX18, CPAMD8, CPAP, CPLANE2, CPNE9, CPSF2, CRABP2, CRAMP1, CRIM1, CRLS1, CRTC2, CRY2, CSNK1G1, CSNK1G2, CSTF3, CTBP1, CTNS, CX3CR1, CXCL8, CXCR2, CYB5R2, CYP2E1, CYRIA, CYTIP, CZIB, DALRD3, DAW1, DBN1, DBNDD1, DBNL, DCAF10, DCAF4, DCBLD2, DCHS1, DCK, DCP1B, DCUN1D3, DDR1, DEDD, DEDD2, DENND1C, DERL1, DERL2, DEXI, DFFB, DGKG, DGUOK, DHCR24, DHRS1, DHRS9, DHX29, DHX58, DIXDC1, DNAH6, DNAJB11, DNAJC10, DNAJC16, DNAJC7, DNMT3A, DORIP1, DOT1L, DPF3, DPM3, DPP4, DPY30, DRC2, DSE, DTL, DTX3L, DYNLT2B, EAF2, EBAG9, ECT2, EDC3, EEF2K, EFHC2, EHBP1, EHD1, EIF1B, EIF2AK1, EIF2B1, EIF2B3, EIF3J, EIPR1, ELAC1, ELL2, ELOF1, EMC1, EMD, EMILIN2, EMP2, ENAH, ENDOD1, ENG, ENOPH1, ENPP5, EPHA5, EPHX2, EPHX3, EPM2A, EPS8L2, ERBB2, ERMN, ESS2, ESYT2, ETS1, EXD2, EXPH5, F3, F5, F8, FAAH2, FAHD2A, FAHD2B, FAM117A, FAM120B, FAM171A1, FAM185A, FAM20B, FAM217B, FAM219A, FANCG, FARS2, FASTK, FBLN5, FBRS, FBXO11, FBXO15, FBXO22, FBXO46, FBXO48, FCAR, FCHSD2, FCRLB, FCSK, FEM1C, FGD3, FIG4, FKBP3, FKBP4, FLI1, FMC1-LUC7L2, FMO4, FN1, FNDC3B, FOCAD, FOXP3, FPGS, FRMD3, FRMD8, FRY, FSD1L, FTO, FXN, FYB1, FYCO1, FYTTD1, G3BP1, GABARAPL2, GALNT7, GAMT, GAREM2, GAS2L3, GATC, GBA2, GCHFR, GCSAM, GDF11, GDF15, GFUS, GGT7, GID4, GIMAP8, GIN1, GK, GLI4, GLS2, GLT8D1, GMPS, GNB1L, GNG10, GNPDA1, GOT2, GP5, GPAA1, GPAM, GPD1L, GPR150, GPR84, GPX3, GRK6, GRM2, GSK3B, GSS, GSTM4, GTF2F2, GTPBP10, GTPBP4, GXYLT1, H2AC21, H2AC8, H2BC11, H2BC13, H2BC5, HAGHL, HARS2, HCLS1, HDAC10, HDAC9, HDDC3, HDHD2, HDHD5, HEATR5B, HELB, HELZ, HEMGN, HERC2, HGF, HIBCH, HIRIP3, HLX, HMGN4, HMGXB4, HMOX1, HOMER1, HP1BP3, HPF1, HSD17B8, HSF1, HSF2BP, HSPB1, HTATSF1, HYKK, HYOU1, IBTK, ICOSLG, IDE, IFT80, IGF2R, IGSF8, IKBKG, IL11RA, IL2RA, IL32, INCENP, INHBA, INPP5E, INTS13, INTS8, INTS9, INVS, IPCEF1, IPO11, IPPK, IQGAP1, IRAK2, IRF4, IRGQ, ISM1, ITGAX, ITGB1BP1, ITGB7, JAK3, JMJD7-PLA2G4B, JMJD8, JOSD1, KANSL1L, KARS1, KAT6A, KBTBD3, KBTBD8, KCNA2, KCNN1, KCNQ5, KCTD1, KCTD13, KCTD3, KIAA0040, KIAA0753, KICS2, KIF1C, KIF21A, KIF3C, KIFAP3, KIFBP, KIFC1, KLHL26, KLHL36, KLLN, KMT2E, KPTN, KRTCAP3, KYNU, L3MBTL2, LAMTOR2, LAPTM5, LARS1, LARS2, LAS1L, LATS1, LCN10, LDAF1, LDLRAP1, LGALS3, LGALS8, LILRB4, LIMA1, LNPEP, LNPK, LPAR5, LRIF1, LRP10, LRP6, LRRC14, LRRC20, LRRC38, LRRC63, LRRC69, LRRC8D, LSM5, LSS, LY6K, LYN, LYRM9, LZIC, LZTS3, MACF1, MACROH2A1, MACROH2A2, MADD, MAEA, MAFF, MAL, MAN2A1, MAP1LC3B, MAP2K5, MAP3K7, MAP3K8, MAP6D1, MAPK7, MARCHF8, MARCKS, MAST4, MBD5, MBNL1, MBTPS2, MCCC2, MCEE, MCU, MEA1, MEAF6, MECP2, MED8, MELK, METRN, METRNL, METTL25B, METTL8, MFN2, MGAT1, MGST3, MIB2, MICAL1, MIER2, MIF4GD, MINDY1, MLC1, MLLT6, MMP19, MMP24OS, MMS19, MOAP1, MOB1B, MOGS, MORC4, MPP1, MPP7, MRPL10, MRPL4, MRPS21, MRPS27, MRPS30, MRPS9, MSH2, MSL3, MSR1, MSRB1, MTAP, MTERF2, MTHFD1, MTHFD1L, MTIF2, MTMR4, MTRF1, MTX3, MX2, MYCBP2, MYH9, MYO18A, MYO1D, NAA50, NAB2, NAIF1, NBEAL1, NBL1, NCALD, NCAM1, NCAPG, NCAPH, NCKIPSD, NDRG2, NDUFAF1, NDUFAF3, NDUFAF7, NECTIN4, NEK11, NEK9, NEO1, NFATC2, NFKBIB, NFYB, NHLH1, NHP2, NHS, NIPAL3, NIPAL4, NIPSNAP1, NIT1, NLRP3, NMRK1, NMT1, NOD1, NOLC1, NPAT, NPEPPS, NPHP1, NR1H2, NRBP1, NRDC, NSMCE4A, NT5DC3, NT5E, NUBP1, NUBPL, NUDT18, NUDT19, NUDT5, NUDT7, NUP43, NUTF2, NXT2, OASL, OGFOD1, OPTN, ORC2, OSTF1, OTOA, OXA1L, P2RY14, PAFAH1B2, PAICS, PAK2, PALM2AKAP2, PALS1, PAPSS2, PARD6A, PARD6G, PARN, PARP3, PATL1, PBRM1, PBX2, PCMTD2, PDAP1, PDE4B, PDIA5, PDK1, PDK3, PDXDC1, PDXK, PDZD4, PELI3, PER1, PER3, PEX11B, PEX5, PFDN1, PGAP4, PGBD2, PGBD4, PHACTR1, PHF2, PHF6, PHLPP1, PHOSPHO2, PHRF1, PID1, PIEZO1, PIGA, PIGP, PIP5K1A, PIP5K1C, PLCL1, PLEKHB1, PLEKHB2, PLEKHG3, PLEKHM2, PLIN2, PLIN4, PLPBP, PLPP5, PLVAP, PLXDC1, PMS1, PMS2, PNPLA4, PNPLA7, POC1B, POFUT2, POFUT3, POLD4, POLE, POLH, POLR2H, POLR2I, POMK, POMP, POMT2, POU2AF1, PPAT, PPIE, PPOX, PPP1CA, PPP1R12B, PPP1R3E, PPP2R3C, PPP3CA, PRAF2, PRAG1, PRIMPOL, PRKAA1, PRKAG2, PRKCB, PRKCZ, PRKG2, PRNP, PRPF40B, PRR4, PRX, PSIP1, PSKH1, PSMA3, PSMA7, PSMD11, PSME4, PTBP1, PTGDR, PTGR2, PTP4A3, PTPA, PTPN4, PTPRB, PTPRCAP, PTRH1, PYGO2, PYURF, PZP, QTMAN, R3HDM1, R3HDM2, RAB27A, RAB28, RAB40B, RABGEF1, RABGGTB, RAD51D, RAD52, RAD9A, RALGDS, RANGAP1, RAPGEF1, RAPGEF6, RAPH1, RASAL3, RASGRF2, RB1CC1, RBM12B, RBM14, RBM28, RBM45, RBM6, RBPJ, RCAN1, REEP2, REL, RELA, RELL1, RFC4, RFX2, RFXAP, RGMB, RGS16, RHOBTB2, RIBC1, RIDA, RILPL1, RIN1, RIOK3, RIOX2, RNASEH2A, RNF123, RNF168, RNF181, RNF26, RNLS, RNMT, ROPN1L, RPGRIP1L, RPH3AL, RPS15A, RPS6KA4, RPUSD2, RRBP1, RSKR, RTN1, RUNDC1, RUVBL1, RXYLT1, S1PR2, SACK1H, SAMD10, SAP30L, SAR1B, SCAMP1, SCARF1, SCGB3A1, SCML1, SDC2, SDC4, SDHAF3, SDR42E2, SEC31A, SEC62, SELENOH, SEMA3G, SEMA4B, SEMA6C, SENP6, SENP7, SEPTIN1, SEPTIN6, SERGEF, SERINC1, SERINC5, SETD4, SFTPB, SH3BGR, SH3BP5L, SH3RF3, SH3YL1, SHISA5, SHMT1, SIGIRR, SIGLEC15, SIGLEC7, SIKE1, SIPA1L3, SIRPB2, SKIL, SKP2, SLC12A2, SLC12A3, SLC15A4, SLC16A7, SLC18B1, SLC24A1, SLC25A11, SLC25A3, SLC25A30, SLC25A35, SLC25A37, SLC25A45, SLC26A2, SLC2A11, SLC2A4RG, SLC35B1, SLC35B3, SLC35E2B, SLC38A5, SLC39A13, SLC39A3, SLC46A1, SLC49A4, SLC4A10, SLC4A1AP, SLC66A2, SLC7A11, SLC7A6, SLC9A8, SLC9A9, SLCO4C1, SLU7, SMAD5, SMAD7, SMARCC2, SMC5, SMIM19, SMIM20, SMPD3, SNRPA, SNRPN, SNW1, SNX17, SNX2, SNX6, SON, SP140, SPACA9, SPATA24, SPATA7, SPHK1, SPOUT1, SPRED2, SPRY2, SPTAN1, SRA1, SREBF1, SRPRA, SSBP2, SSH1, ST3GAL5, ST6GALNAC4, ST7L, STARD3, STARD4, STAT3, STEAP4, STIMATE-MUSTN1, STK38, STMP1, STON1, STRAP, STX12, STX2, STX5, SUGT1, SUMF2, SUPT20H, SUPV3L1, SWI5, SYCE1L, SYDE2, SYNE2, SYNGR3, SYTL1, TAF12, TAF1A, TAF3, TAF8, TAFA1, TAFA2, TAMM41, TANGO2, TAOK2, TAS2R14, TAS2R20, TBC1D10A, TBC1D15, TBC1D23, TBC1D32, TBC1D5, TBC1D8, TBCE, TCEA3, TCEAL1, TCF3, TCHP, TCTN2, TECPR2, TECTA, TEFM, TENM1, TENT4A, TESMIN, TFAM, TGM2, THAP6, THEM4, THEMIS2, THNSL1, THOP1, THUMPD1, THYN1, TIMELESS, TIMM23, TIMP4, TJP3, TKFC, TKTL1, TLR5, TLR7, TMCO4, TMEM102, TMEM126B, TMEM128, TMEM131L, TMEM150A, TMEM181, TMEM187, TMEM232, TMEM255B, TMEM256, TMEM260, TMEM38B, TMEM51, TMEM70, TMEM87B, TMIE, TMIGD2, TNFRSF10D, TNFSF12, TNFSF14, TNPO3, TONSL, TOPORS, TOX2, TP53, TPGS2, TPH1, TPMT, TPST2, TPX2, TRAF2, TRAM2, TRANK1, TRIM16, TRIM17, TRIM41, TRIM47, TRIM65, TRMT10B, TRMT2A, TRPC4AP, TRPV2, TSC2, TSC22D1, TSPAN18, TSPAN2, TSPYL1, TSPYL5, TSR3, TTC16, TTC17, TTC19, TTC23, TTC39B, TTC39C, TTC9, TTLL1, TTLL5, TUBGCP2, TULP4, TUT1, TUT7, TXK, UBE2A, UBE2I, UBE3A, UBE3C, UBFD1, UBOX5, UBXN1, UCP3, UGT2B17, ULK2, UNC13D, UPP1, UQCC1, URB2, USO1, USP39, USP47, USP48, USP5, USP54, UVRAG, VAPA, VAV1, VAV2, VDAC2, VEZT, VILL, VPS13A, VPS26B, VPS37D, VPS45, VPS50, VSIG1, VWA5A, WASF1, WBP11, WDFY1, WDR36, WDR4, WDR46, WDR55, WDR7, WDR76, WIPF2, WNT6, WWP1, XKRX, XPO1, XRCC5, YAF2, YARS1, YPEL1, YPEL4, ZBED6, ZBTB38, ZBTB40, ZBTB43, ZC3H12B, ZC3H4, ZCCHC4, ZCWPW2, ZDHHC16, ZDHHC24, ZFAND5, ZFP14, ZFP28, ZFP36L1, ZFP91, ZFYVE16, ZKSCAN1, ZMAT1, ZMAT3, ZMYM3, ZMYND19, ZMYND8, ZNF157, ZNF18, ZNF197, ZNF212, ZNF22, ZNF222, ZNF253, ZNF263, ZNF287, ZNF292, ZNF302, ZNF337, ZNF33A, ZNF347, ZNF398, ZNF441, ZNF443, ZNF48, ZNF480, ZNF491, ZNF517, ZNF518B, ZNF525, ZNF527, ZNF543, ZNF558, ZNF582, ZNF583, ZNF587B, ZNF599, ZNF624, ZNF638, ZNF654, ZNF66, ZNF665, ZNF69, ZNF692, ZNF70, ZNF708, ZNF737, ZNF76, ZNF780B, ZNF782, ZNF790, ZNF805, ZNF808, ZNF821, ZNF839, ZNF860, ZNF862, ZRANB1, ZSCAN5A, ZZZ3
